Paper: PMC9206305
Gene lists read by software from the paper's tables and supplementary files (Rummagene). Names were converted to human gene symbols, whatever the organism studied; row order is not kept.

Column: 12859_2022_Article_4791.nxml--Transcript_ID
Caption: in total RNA from baseline to weeks two and twelve (on average 27% and **1**)  Genes selected as stable reference genes from each normalization scenarioENST00000643905DHFRSP2-DTTTNMT-ND6MAGOHSLC1A4FCF1METTL2BRPL9ENST00000445125TMEM70CHURC1DMDSLC22A3BCL6TRDNCD36PDK4ASPHENST00000496823DDX17AGLEXOC8LRP6IBTK
Genes (22): AGL, ASPH, BCL6, CD36, CHURC1, DDX17, DHFR, DMD, EXOC8, FCF1, IBTK, LRP6, MAGOH, METTL2B, MT-ND6, PDK4, RPL9, SLC1A4, SLC22A3, TMEM70, TRDN, TTN
